Paper: PMC11372963
Source: Rummagene, which extracts columns of genes from supplementary tables. Genes are given as human symbols even where the study used another organism, and not in the table's order.

Column: main.nxml-Table_1-Gene
Genes (13): CYP2C18 CYP2D6 NQO1 CYP3A5 IL6 GAPDH CYP1A1 BCL2 CYP1B1 HMOX1 CYP1A2 IL10 CYP3A4
